Gene lists read by software from the paper's tables and supplementary files (Rummagene). Names were converted to human gene symbols, whatever the organism studied; row order is not kept.

Genes (17): SORD VRK1 HSPB1 TGM6 SH3TC2 WARS1 LRSAM1 IFRD1 RTN2 UBQLN2 SIGMAR1 PLEKHG5 VPS37A AP4E1 SLC5A7 MYH14 MME
Column: Data_Sheet_1.docx-0-Gene
Caption: and p.L272Q/R were associated with respiratory failure, indicating the clinical heterogeneity of GARS mutation (**Supplementary Table 2**)  Clinical and molecular features of mutations in the GARS gene  Click here for additional data file

Genes (5): ATP5PF F3 F7 F2 F5
Column: fneur-11-603003.nxml--Family
Caption: pyramidal signs (5). The detailed clinical features of seven dHMN families are summarized in **Table 1**  Clinical features of patients in seven families harboring confirmed mutationF1F2F3F4F5F6F7

Paper: PMC7767876
